Paper: PMC7595864
Gene lists read by software from the paper's tables and supplementary files (Rummagene). Names were converted to human gene symbols, whatever the organism studied; row order is not kept.

Column: cjh-41-09-770.nxml--基因
Caption: 为明确WM和DLBCL的克隆同源性，我们对该患者2014年的WM骨髓样本和2018年的DLBCL淋巴结活检样本分别行免疫球蛋白重链可变区（IGHV）基因测序，结果显示两者具有完全一致的V-D-J使用片段（IGHV4-59*01, IGHD6-19*01和IGHJ4*02）、IGHV符合率（均为92.5％）和重链互补决定区3（HCDR3）氨基酸序列（均为AGDMFSS-GWVKY），提示该患者为克隆同源性WM向DLBCL转化。随后，我们对DLBCL淋巴结活检标本进行了靶向基因测序，发现变异等位基因频率（VAF）达88.26％的BTK基因突变，伴随TP53、MYD88、CXCR4、EP300、BCORL1、TNFAIP3、KMT2C等基因突变和TET2基因拷贝数改变（**表1**  患者2018年淋巴结活检标本靶向测序结果TP53BTKBCORL1MYD88TNFAIP3EP300CXCR4KMT2CTET2
Genes (9): BCORL1, BTK, CXCR4, EP300, KMT2C, MYD88, TET2, TNFAIP3, TP53
